Paper: PMC5313634
Gene lists read by software from the paper's tables and supplementary files (Rummagene). Names were converted to human gene symbols, whatever the organism studied; row order is not kept.

Column: CAM4-6-361.nxml--Gene
Caption: polymorphisms with OS and PFS for our discovery cohort can be found in Table **3**  Significant multivariate associations results between the miRNA pathway polymorphisms and prognosis (OS and PFS) in esophageal adenocarcinoma in our discovery cohortUnadjusted resultsHR (95% CI)GEMIN3CD86hsa–mir‐124‐1hsa‐mir‐492KIAA0423GEMIN4KRT81
Genes (5): CD86, DDX20, GEMIN4, KRT81, TOGARAM1
